Paper: PMC8808071
Gene lists read by software from the paper's tables and supplementary files (Rummagene). Names were converted to human gene symbols, whatever the organism studied; row order is not kept.

Column: mmc10.docx-0-Indanone
Caption: Table S2
Genes (11): FOXRED1, HSPB8, C4A, HM13, C7, C3, C2, H1-0, C6, C9, C5
